Paper: PMC4601571
Gene lists read by software from the paper's tables and supplementary files (Rummagene). Names were converted to human gene symbols, whatever the organism studied; row order is not kept.

Column: v1.xml-Table_1-Genea
Genes (5): ACTN4, CHGA, DBH, NEFL, VIM
